Paper: PMC8646036
Source: Rummagene, which extracts columns of genes from supplementary tables. Genes are given as human symbols even where the study used another organism, and not in the table's order.

Column: Data_Sheet_1.xlsx-Table_S5-Table_S1_Gene_expression_in_granulosa_cells
Caption: The original contributions presented in the study are included in the article/**Supplementary Materials**  Click here for additional data file
Genes (6): CYP17A1, CYP19A1, ESR1, FSHR, INHA, LHCGR
